Paper: PMC12086132
Gene lists read by software from the paper's tables and supplementary files (Rummagene). Names were converted to human gene symbols, whatever the organism studied; row order is not kept.

Column: 40510_2025_Article_563.nxml-Table_1-Primers
Genes (9): CTSK, HK2, LDHA, MMP9, PFKFB3, PKM, SUCNR1, TNFRSF11B, TNFSF11
